Paper: PMC6768098
Gene lists read by software from the paper's tables and supplementary files (Rummagene). Names were converted to human gene symbols, whatever the organism studied; row order is not kept.

Column: fimmu-10-02145.nxml--miR-17
Caption: connections between the nine miRNAs and putatively targeted genes according to the TarBase software [**Table 2**]  List of genes putatively targeted by the nine monocyte subset-specific miRNAsAIB1CRKLDLRMAPK1NAP1L1
Genes (22): APP, CCND1, CRK, DCAF8, F2RL1, FAS, GIGYF1, ITGA2, LDLR, MAPK1, MAPK14, NAP1L1, NCOA3, PTEN, RHOC, RLIM, RORA, SMAD4, TCF7L2, TNRC6B, UBC, WAC

Column: fimmu-10-02145.nxml--miR-18a
Genes (13): CCND1, DCAF8, FAS, GIGYF1, ITGA2, NCOA3, PTEN, RLIM, RORA, SMAD4, TNRC6B, UBC, WAC

Column: fimmu-10-02145.nxml--miR-18b
Genes (8): CCND1, DCAF8, GIGYF1, ITGA2, RLIM, RORA, TNRC6B, WAC

Column: fimmu-10-02145.nxml--miR-19b
Genes (14): DCAF8, FAS, GIGYF1, ITGA2, LDLR, MAPK1, MAPK14, NCOA3, PTEN, RLIM, RORA, SMAD4, TNRC6B, WAC

Column: fimmu-10-02145.nxml--miR-20b
Genes (18): CCND1, CRK, DCAF8, F2RL1, GIGYF1, ITGA2, LDLR, MAPK1, NCOA3, PTEN, RHOC, RLIM, RORA, SMAD4, TCF7L2, TNRC6B, UBC, WAC

Column: fimmu-10-02145.nxml--miR-106a
Genes (20): APP, CCND1, CRK, DCAF8, F2RL1, FAS, GIGYF1, ITGA2, LDLR, MAPK1, MAPK14, NCOA3, PTEN, RHOC, RLIM, RORA, SMAD4, TCF7L2, TNRC6B, WAC

Column: fimmu-10-02145.nxml--miR-132
Genes (5): CRK, LDLR, MAPK1, NAP1L1, NCOA3
